Paper: PMC12721125 (part 8 of 164)
Source: Rummagene, which extracts columns of genes from supplementary tables. Genes are given as human symbols even where the study used another organism, and not in the table's order.

Column: peerj-13-20467-s006.xlsx-c5_go_v2023_2_Hs_symbols-Unnamed_48
Genes (2344): MARK2, CLNK, EIF2AK4, IER3, TREM2, IFNA10, BRAF, NOG, EVPL, CASK, CHAMP1, EEF1AKMT2, IL1A, ANGPT1, NPRL3, BMPR1B, DRD1, OR11H4, ITGB3, TRIM31, TERT, B9D1, KMT2E, DIP2A, DCP1A, MPHOSPH9, SHPK, PINX1, PI4K2B, ARNT2, SIRT6, PADI2, ANGPT4, QKI, LSM14A, TSPO, IFI35, PRKCI, DNM2, TP63, NUDT17, ANGPTL1, CTNNBIP1, CASP3, ATP11B, SLC4A10, SLC16A6, RNASE4, PALLD, GABRA5, ANAPC11, GRAMD1A, ZAP70, SLC15A4, TMEM74, DDX1, PTEN, PPFIA1, IFI16, HINT2, KMT2B, YAP1, MUC1, DPP7, NBL1, PDGFB, MTA2, MOGS, ZDHHC21, PAF1, MILR1, SLC26A1, ALDH3A2, NRBP2, STAT1, KDELR3, CCR5, DNAJB4, FZD7, UCN, HDAC1, OTUB1, ARID1B, COX8C, NCMAP, ULBP1, ATP1A4, OASL, NR5A2, XKR7, GRIA2, TBC1D10C, CNTF, ROR2, ATP6V1E1, TRMT5, ATP13A5, MCU, LHX5, RBM15, GUSB, EDN1, TOR1AIP1, KCND2, EMILIN2, CDKN2D, NFE2, NDUFAB1, GALR2, RAB11FIP5, DHRS4L2, ARG1, NLGN2, UTRN, PHYH, HLA-DQA1, HTR1F, CHRM3, EIF4EBP1, PAX6, DNAJC1, ATMIN, NOL3, CMYA5, APOA1, FOXA1, GEMIN4, NUP62, B9D2, LIN28B, CARD8, KNG1, RRP1B, CHGA, YES1, CABP5, SMARCB1, KRT35, OPTN, EME2, DDX21, RAB7A, APELA, NME2, BLM, CRTAM, CRIPT, RPL8, GCLC, CDKN3, MIF, PIM1, AOX1, H2BC11, IRS2, MYO5B, CNOT7, AHCYL2, CTF1, NTMT2, CLASP2, CYP27A1, FUT9, PLXNB1, MCTS1, HAP1, DUSP2, AGTR1, BMPR1A, SLC25A22, INHA, MAP3K11, STX7, HEY2, HES1, KCNQ3, ACO1, PLA2G4A, HS6ST1, IFNA7, ARHGAP40, RAD54L, PPIP5K2, DHX34, RGS7, KRT16, CLDN5, CAMK4, IL3, SPSB1, SNX6, MTOR, CYP11B1, SHISA6, AVP, GSAP, S100A4, IL23A, CEACAM1, F13A1, SH3BP4, MMP9, TSG101, REEP3, PTK2, RXRG, CDC7, DIABLO, KPNA2, NAV3, PKD2, ARMCX2, CD14, PHACTR4, CD28, RHOC, TACSTD2, ELL, ARL6IP1, ALG13, KCNE4, VEGFA, EEF1A1, CYP3A4, PDLIM4, ATP8A1, B3GALT6, GPM6A, MYCN, ACSBG1, GRIN2A, GLCE, FLRT2, HSPA5, APPBP2, CSDC2, SMAD1, CD40, ORMDL3, KLF15, CLEC4E, SELENOM, CCND1, GSTM2, ANG, CRHR1, HLA-B, LDLR, DUOXA2, HOXA5, C5AR1, SLC25A21, CLEC6A, HSPB1, CHRNB4, FLOT2, SPDYA, TIPARP, F7, CD24, NDUFA2, HCN3, BIRC5, SMAD3, TELO2, COL18A1, MAD2L2, PAX8, PLA2G3, LIF, IL17F, H1-10, FKBP8, ATP6V0C, CASS4, CTNNA1, IL18, VPS4B, DEFA4, FES, TTN, FGFR3, PGP, ITGB1, OPRL1, HLA-G, TENT2, SEC61A1, NSD2, MYOF, CARD16, TGFBR3, ENSA, ERN2, USP26, SHC1, EXOSC2, DPF2, MEIS2, ASIC5, MED8, NECAB3, TIMM17B, NEU3, XRCC2, GDF11, CWH43, CAV3, IFT122, CELF6, SPTBN4, HLA-DOB, ARG2, COLQ, PKIB, COPS5, SRD5A1, PPT2, CR1L, RFC4, PPP4R3A, GSK3A, CR2, OAS3, NEIL2, POU4F1, B4GALNT1, CD3E, ASS1, CYLD, SEC13, SYT3, CHMP3, TP53BP1, DCAF12L2, SHANK2, NUCLEOLIN, SCN1B, PHB1, EPHA3, SLC35B4, BLMH, SCARA3, HTRA2, GRIP2, ASTN1, B4GALNT2, TLR3, ARHGAP10, ETFB, SIGLEC15, CBR4, SNRNP70, CTNS, PRDX2, LPCAT3, LTB, EIF4G2, TULP1, ATP5MGL, BCL6, BCLAF1, ANKRD1, HIPK2, AGTPBP1, IL2RA, GRIK1, CLCF1, PRKCB, GDF2, CCAR1, WNK1, CAPZA1, H2BC26, UFL1, FOXN3, CAPRIN1, PRNP, IRAG1, ASB7, GFRA4, MKS1, CHMP4B, AGBL2, SLC6A4, KCNG3, HPGD, SULT4A1, TCTN1, CENPF, SWAP70, RRAGA, C3, ATP5F1B, CLDN9, RTP2, FOXO1, ENO1, SLFN11, CSNK1A1, ALDH1A1, B3GAT3, DHRS7B, GRB7, LTA, TAF3, CACNA1H, EGR3, HDAC6, LAS1L, TBX5, CPAP, CLBA1, CAMK2D, CAMK1D, ENHO, FITM2, ZEB1, MED21, CCL14, DDX3X, CACUL1, NMRK1, PIP5K1A, C5AR2, MS4A1, MAN1B1, DMAP1, SUCLG1, RXRA, CCSAP, SLC7A11, HVCN1, ASH1L, MYOG, COX4I2, OVOL2, DPPA3, ASIC2, ASAP1, DSCAML1, KCNRG, RDH13, NANS, PSMC6, HECW1, KNCN, SYT6, ELAVL4, DNAAF19, FGF13, CXCL8, DEFB103A, RPS3A, EVL, RGN, BLNK, ZNF304, ATP6AP2, AQP2, UBE2D1, MAEA, ATM, KIF1A, GADD45B, GALC, SMAD4, COLEC12, F8A2, BARD1, JAK1, CNTN6, AP3B1, GBP1, HHEX, DRGX, NRP1, INHBA, PNPT1, CDHR2, GNAI2, RBPJ, BUB1, NNMT, WDR75, DYNC1I2, DVL1, CTSS, SLF2, CBR3, CCNY, CRTC1, CHRM1, F2R, RNF10, USP25, TANK, KDR, JAK2, NODAL, TIMM23B, SYT17, HLA-DRB1, TTF2, HASPIN, PHB2, AUP1, AZIN2, ASB2, FGA, GRAMD2B, IFNL1, SPHK1, EPGN, NLGN4Y, GABARAPL1, IGF1R, GCK, CCDC57, AP1G1, ATRX, SCP2, ATG9B, DPPA4, CDK19, EIF3I, MAPK1, ARHGAP44, BDKRB2, OR5B12, PRKCZ, P2RX7, FMN2, FGF20, IL7R, THBS1, LPL, SRPK1, ING3, CXCL2, HSPB8, GOLGA6C, NKAP, HEXA, LIPG, BAX, GPR88, TRPM1, FRS3, CRY2, MRE11, FEZF1, GBA3, ATP2B4, SLC24A4, RPS16, ANXA2, DHRS3, IFNGR1, PIWIL2, EPC2, BET1L, CCL4, MAGOH, ZNF205, CXCL11, PTPN2, FCHO2, FGB, CDC23, IGF2R, CYP24A1, KANK1, BACH2, CORO1A, IRGM, CLIC3, TUBA1A, BCAR1, REXO2, PDLIM1, MORF4L1, ADCY5, CFAP70, ARFIP2, SYT13, ATRN, EME1, LRIF1, ZBTB7B, DCC, EAF2, MAPK8, RPL11, HDAC9, ARHGAP33, DLGAP5, CHEK2, SLC6A11, STX10, EIF5B, GAS6, GATA3, MGAT4A, NOD2, MAP3K5, HCN4, LIG4, EZH1, HAND1, SLC4A1, TMEM14B, SMYD3, WDR19, ATP8B2, BCL2L2, DHPS, DAPK3, ATG16L2, TSC1, NGFR, SUPT6H, PTAFR, CCR1, COPS3, PEF1, DEFB4A, SLC18A2, MPV17L, CASQ2, RAD50, THBD, CDH2, SPP1, DOCK7, CLIC2, HAUS3, PTGS2, BUB3, SYT15, ERBB2, LDAF1, CA6, FN1, CAP2, WNT3A, SSH1, NR4A3, TAOK2, B4GALT4, ZP2, MOSMO, SH3BP1, SNX9, MAP1B, CX3CL1, SUPT4H1, CDK1, PLXNA3, ALG8, SYN1, HEATR3, H4C2, SKI, SLC7A10, MYO3A, CLEC19A, ASAH1, RAP2C, MAL, HMGA2, NLRP12, PPAN, OCIAD1, METTL9, ALDH1A2, ACYP1, GPSM1, HDAC7, NLRC4, ALYREF, BLOC1S5, MGST3, ADGRG6, CTNNB1, UBE2E3, PAGR1, BICD1, TYR, SPAG9, COL7A1, TLR9, EPB41L3, PTPN3, ELOVL1, MBP, GCG, FIS1, CD276, HACD3, CXADR, PRRT1, CABIN1, PIH1D1, CCR7, NSUN6, TBX1, BCL2, ATOH7, BRF2, KCNE5, CCDC172, F2RL1, WNT2, CD86, SIRT2, EIF5A2, B2M, SYNM, AKIRIN1, AP2A2, B4GALT6, LYPLA1, CYP26C1, GRIN2B, MME, IL12B, RPIA, CYP11B2, HOXD4, ARL5C, CXCL12, GSK3B, C6, DUSP9, GLIS2, NBR1, ACSL6, CFAP69, MAGEA2, RAC1, CBY1, HIP1R, ZDHHC8, MADCAM1, CLDN20, GALNT6, CACNA1G, ALG14, TGFB3, ATP7A, CCDC42, GHR, SYBU, CDC37, RAB12, TAS2R8, SRC, AJAP1, MAP1LC3A, PDGFRB, CLCNKB, GRIN3A, SLC35D3, SLC35B2, BMI1, BCL11A, HOXA13, ADA, MARCHF6, SCN9A, SCOC, WDR47, CSF3, CNN1, USP12, CCNP, IL2, TRDMT1, MECP2, SOX17, PML, WNT10B, KRT20, EIF2B4, ARID4B, ACOT4, CADPS2, FBXO43, VASH2, TMEM102, GPX1, H6PD, PEX3, KIF18A, CAMK2B, H1-1, CKLF, OXSR1, H3C12, SLCO4C1, GNA11, CENPT, RAD9A, ACSBG2, C2CD5, PHLPP2, GLMN, DDR1, SYT11, NUP98, MTNR1B, ATXN7, DLL1, BBS5, ADGRL1, TCF21, RAB21, AMOT, EXOSC7, MT-ATP8, ADIG, RNF183, SDC4, HNRNPH3, NEDD9, SLC16A11, CALCA, CALM3, ELP1, CLOCK, CELF4, MAP2, MERTK, MAP4, DCTN1, GSN, CTPS2, AKT1, APPL2, TWIST1, IFNA8, ARF4, ACOXL, HOXA11, SNAP23, MACROH2A1, AREG, BLK, PRMT1, OSTM1, EPHB2, PLA2G5, ASB15, RUBCN, CRP, FGF18, RTKN, KAT6A, NTRK1, PDK2, CLDN4, CYSLTR1, ZFP36, SLC11A1, ANKRD13C, GTPBP4, SESN3, MCM5, SLC7A5, OVGP1, AKAP6, PUS1, DHX32, NFIB, MBL2, KRT71, BTC, TGFB1I1, KDM1A, METTL1, CYP2C8, ZNF644, CDKN1C, EHMT1, CD180, GHRL, ITPR2, SULT2B1, BAZ2B, CACNG4, RIOK2, RBMX2, METTL23, GLI3, TMEM182, ATAT1, FBXW7, NTHL1, GHSR, PCDH7, EXOSC8, MMP12, LAMA3, ALPL, SLC6A5, RPL30, NDST4, CD177, LAMTOR2, FOXJ1, TRPM7, SGPL1, BUB1B, LIN7A, CACNG7, ACSF3, EXD1, ASAP3, GOLGA4, SLC44A3, RAD21, GPR65, IGFBP2, ZMPSTE24, ATP6V1B1, ANXA4, HEXIM1, CHMP5, LTN1, CLP1, GPD1, LRCH1, PRKCD, PLK3, FCGR2B, CD1E, PRPS1L1, SDR16C5, CRADD, GRHPR, DDX5, ANKFN1, PSMD14, NOP53, IFNG, HEXB, LMO4, HMGB1, CH25H, UBQLN1, TAP1, SNAPC3, BAAT, NCSTN, PTPN1, POT1, POLR2C, CAPZA2, DNAJA3, ATP10D, UBE2J1, CAMP, GIMAP5, ESYT1, LEPR, ANKRD34A, FKBP1B, FBXW11, ADIPOR2, KIF5B, BYSL, C11orf65, PDE5A, NDUFA3, RIPK3, LLGL1, EXTL3, CFD, CEP295, ITGA3, NKX2-5, SLC25A31, DLX2, PDC, CAT, PRKACB, SYNJ1, PHF20, PHAX, BOD1, MTPN, NDUFV2, NAGLU, MTHFD2L, STMN3, DICER1, CXCL13, ERCC4, CHRNA10, SPATA2, HHATL, DIO3, RAB2A, RPA3, SOX1, JUND, CLCC1, ATP2A2, APOC2, RASD2, SHF, PSMB10, HCK, SEMA4G, MCTP2, MTCH2, DLG5, SALL1, ANAPC2, SNAPIN, OPRK1, RAB3GAP1, ADM, TACC1, ADGB, ALKBH1, NCF1, GDAP1, KDM2B, CCL26, EDN3, CD160, MT3, PAN2, ZNF423, SEMA3F, DYNC2I2, NR1H3, MET, DUOX2, AKAP5, SERPINB12, CHMP1A, ANPEP, HOGA1, GART, MAS1, BCR, AK4, BMP5, COL5A3, EOMES, CPSF6, RIGI, MRPL20, MDK, DSCAM, NDC1, BROX, TRPV4, METAP1, CPNE1, FABP12, ARFGEF1, SET, KHDRBS1, AURKB, HADHA, CD2AP, CD47, CASP9, HNRNPA1L2, RNF111, SETX, SMURF1, LATS2, USP14, DMRT1, RNF168, SETD3, DYRK1A, ATP6V1E2, DDIT4, CDC34, ARHGAP28, FGF21, PIK3R1, PPP1R16A, TIGAR, OXCT1, AGXT, CHRM2, FGG, PPT1, CCDC51, CIITA, TMBIM1, SLC51B, ADRB3, CCL2, TBP, PGD, CYP26B1, N4BP1, ATG13, PRKACA, DBNL, GREM1, CYB5R3, DERL1, SERPINB9, EREG, CCL3L3, C1QTNF3, ASTN2, PAK1, SLC40A1, ACADVL, EMP2, BDH1, BSG, HS3ST3B1, COG1, AKAP8, NEURL1, RAB11A, GPR158, HSPG2, PIK3C3, ECSIT, PINK1, BRCA2, NMBR, APRT, GNGT2, GATA6, SHISA7, FZD5, ACVR1B, KRT8, MRPS12, CAMK2N1, JTB, PF4, GDNF, HTT, MXD1, TAF11L6, TAF1L, FBN1, PTGR3, BORCS5, AK5, TTLL6, CD83, IST1, LRPAP1, CSTB, CST3, ARHGEF15, P2RX1, TH, MMUT, POSTN, FDFT1, BPI, BST2, KIF26A, MTMR2, SLC39A8, EQTN, BLTP1, DNAJC15, IL12RB2, COL13A1, GCDH, TECR, BGLAP, PLAAT4, NDUFB1, ASMT, MCRS1, TMEM39A, ARC, AQP1, RAB27A, BCAP31, CLEC4M, CDA, DGKQ, BACE2, RAG1, ATP1A2, KDM4A, PLAU, ENY2, PTPRD, EZR, SLC22A8, CSF3R, CACNB2, TCIRG1, CACNA2D4, COQ4, EPB41L5, FGFRL1, NKX2-2, KIF20B, GAMT, SERPINB10, LARP7, H3-3B, NCK2, SDS, NFATC2, TMSB4X, DVL2, EPC1, EBI3, FXN, CIZ1, AKAP12, SLC39A4, TXK, CDC6, CD70, SLC4A4, C8B, ZC3H12A, MAGEA2B, SLC22A1, PRKD2, OPA1, OSM, BMPR2, CD4, MKKS, PARP6, LAMC1, SNX4, HSP90AB1, ATP5MF, EML4, CDKN2AIP, ITGB4, CHMP2A, ERO1A, KRT1, PRDM1, ITGAM, NEFH, TRIP13, MICA, HEXIM2, ARF6, PIP5KL1, CBL, BECN2, VSIR, CD1D, ZP3, GBP7, PRDX3, LGR5, KRT19, DUT, COL4A5, IKZF3, FBLL1, SPTBN1, BIRC2, SPOCD1, GABRD, KCNMB2, RNF135, RYBP, EEF2, SHLD1, ANK2, CALCR, COBL, CFAP184, EXOC1, TMEM25, PSEN1, NEU1, SPRY3, OGT, CACNA1E, NPC1, CLC, HLA-A, TAF10, RPLP0, SENP5, UCK2, CLTC, PER2, MMP2, FAM3D, WT1, SRSF12, ERCC2, CNN3, GPATCH1, MYO1E, SEPTIN7, FLNA, B3GNT6, TRIM21, DEFB1, S1PR4, ACSM5, PRKCH, NDUFB7, ARID2, GATA1, DOCK4, RDH10, LIN28A, ALKAL1, GBA1, HSPD1, LAMP1, CST8, GALNT3, PDHX, CARMIL2, PDX1, IFT140, H3-3A, ALX4, MED19, TAF8, ATF7IP, ARAP1, TESC, SAP130, ANOS1, IFNA4, CPE, KCNJ10, RUNX2, SLX4, BAP1, PLCG2, CDK5R1, JPH3, ANK1, SCLT1, RLIG1, TOR1B, NDUFS4, TUT4, F11R, PDPN, SLC36A1, CSF1, RTN2, GABARAP, BTNL9, GRIA3, OSCAR, KLF2, CREB1, CCKAR, JPH4, GSTM3, ACER2, AXIN1, TPR, FA2H, AZU1, PRDM15, APLF, ANXA3, ALB, HSD3B1, GRIA1, CASQ1, CUL3, CCR2, MAOB, DGUOK, CTSC, NOCT, CATSPER4, POLR2M, MRPL54, PPIL2, SCN2B, DACT1, CCL5, FOXP3, ATP2C1, ADORA1, TICAM2, CCL17, IL1B, ADIPOQ, PRMT8, ATPSCKMT, IFT80, DNAJA1, LRP10, CCL22, DPCD, HAS2, HPCA, TXNDC12, RNF2, DIS3, CCNB3, H2BC10, NCAPG, B4GALT1, VPS25, CD200, CCNH, PHF10, DLX5, NPBWR2, C15orf62, MGAT5, DENND11, FOXO4, PAFAH1B1, PDCD6, RUNX3, CARD11, NR0B2, GRID1, HLA-F, GPS2, DHRS4, ARPC2, SCARB2, CNOT2, CAPN3, CHD5, SOX9, PRKAG2, ATP5F1A, HDAC10, FANCC, ANO1, APOL1, ATP6V1G2, MGST2, CD274, CASP8AP2, ARL3, NOS3, TRPV1, IL20, JAG2, DDR2, SORL1, MAGI3, ECH1, RBM7, ELOVL6, HYAL1, ARHGAP26, CSN2, ANKIB1, NAA80, ZPBP2, KCNH2, PCK1, SCX, CRHBP, ANO2, FXR1, LRIG1, MCL1, LRP2, MRPL21, CDH1, TAF11, KRT84, AK1, PLIN5, CFTR, PDE7A, NABP1, IL1RAPL1, CREBL2, UROS, IL18RAP, PIK3R4, ANKRD6, PATL1, OLR1, MEFV, SIRT1, RPL6, PTF1A, HELQ, SERPINB13, CDC42BPB, CDH13, TMC1, FGFR2, TNR, PMEL, ABCF3, OSBPL7, SLC9A7, PRELID1, ANKRD23, TRAF6, NEDD4, SSBP1, FZD4, ADRB2, HSP90AA1, TYROBP, ST3GAL2, HSD3B2, EDNRA, CBFB, CHD7, BTBD8, ISL1, MAGED1, TACR3, RFX2, ZDHHC1, NAT10, ANAPC15, ACSM4, RELL2, CDC42, NFE2L2, KCNJ18, NUP35, GAD1, GAK, RC3H2, FOXF2, HFE, RACK1, FSHB, MRPL32, ZMAT2, TMEM119, CA4, ADAMTS4, LAMTOR1, AP1AR, CACNA2D1, WDFY1, AGER, P2RY12, NOD1, IGHMBP2, TEX11, CDC42EP3, GDF5, SLC16A1, MT-ATP6, SEMA4F, TERB2, KIF23, XBP1, EXOSC10, EGLN2, MDM2, BRCA1, FGF1, ALOX12B, PTK2B, AOC3, MOGAT2, CETP, VIM, CABP4, SLC25A25, VAMP8, NF1, RANGRF, BHLHA15, H4C6, SHANK1, UBQLNL, CHCHD10, MARVELD3, CD320, IRAK1, ATP5IF1, SLC17A4, FIGNL1, ARL2, PLN, CD36, DAGLB, LGALS9C, AMELX, TP53, WNT5A, TBC1D32, GABRA2, LCE1D, LOXL3, NOTCH3, LAT, CSTA, GRHL2, DEGS2, ERCC6L2, ANKRA2, SMO, GRIK5, KCNE1, EGFL6, MEIOSIN, HBM, CTNND2, SPRY2, MTF2, CDH4, CRB2, EFR3B, CISH, AMBP, SUPT7L, ICAM1, DERL2, PTGIR, BRMS1, BTG2, PEX5, CPNE3, EVI5L, IL2RG, CDC73, LEP, SV2B, CKS1B, AOC2, CLMN, LPAR2, ENPP1, PPP3CC, AKT2, DDX49, SNCAIP, ACBD4, USP8, MYOZ2, PLA2G12A, TAP2, AKAP11, NBN, VDAC2, G6PC2, RAB11B, ATP1B3, NDUFS1, ARF1, C21orf91, ATP5F1E, MALT1, DNAH5, RPS6KB1, DHRS2, NF2, GOLGA8A, ERCC1, FBXO7, ELMO3, COL5A1, RARB, TNFRSF11A, RUVBL2, CD9, CAV1, MICAL2, DENND6B, DMD, RFTN1, CENPL, DAZAP1, RNASE7, BAK1, CACNB4, EXOC7, HHIP, ARRB1, STAR, NR1H2, EPHA4, FLT1, ARMC6, CCT4, CRTC3, PSME3, MAPK3, SIRT4, SLC38A6, BOLL, FAM86B1, EXOSC6, FZD2, TRIM24, CDC20, P2RX4, ATF4, MAPT, CARM1, CD300A, ADCY4, RIF1, INSR, HSPA1A, DCN, AVPR2, TNF, CARD9, TMED2, RAB9B, GPR149, CYP2D6, HYAL2, OR10A4, ARID1A, SLCO1B1, TOMM70, ADCY9, CFDP1, MRPL47, CX3CR1, ANO3, ESRRB, PIN1, NCOR2, GALNT2, ADRA2A, GGNBP2, MYD88, VDR, HMGCR, CPT2, RIPK2, ITGA2B, CD3G, ALDH4A1, CDKN1A, CCDC69, SMARCD1, AP3B2, BMP8A, CSNK2A1, RDH5, RPE65, AIMP2, GTF2F1, FNDC3A, DAPL1, HFM1, POU3F2, CCL19, CYFIP2, SIPA1L1, UBIAD1, EML1, NOTCH1, NETO2, SLC10A1, TNFRSF11B, FASLG, CHMP4A, RPL24, NDUFA10, PRKAA1, SGO2, PGA5, BCL7B, FOXO3, KMT5A, VANGL1, CFL1, TLR4, EEF2K, PTGER4, CLCN3, IL6, ATG14, CFH, CYP4F11, COX6B2, SLC28A3, IKZF1, CDC25B, MRPL51, PTH, ALOX12, TGFB1, SLC47A1, MAP3K3, HTR2C, EIF2B5, FOSB, DUSP10, CHMP7, CIB1, CEP55, ANGPTL3, ZNF365, CALB1, CELF5, PDPK1, SASS6, DENND1B, CASP7, SERPINA1, RAB23, SMAD6, SLC23A2, TDRD6, CD1A, AICDA, NFKBIA, ZFPM2, DGKE, PCID2, AGTR2, TRIM11, LHB, VSTM4, LGALS3, AURKC, SH3RF2, SCN3A, KIF2A, MORC1, ANKLE2, DHX9, EEA1, PFN1, MAPK14, HSPA1B, CCS, PLEKHA7, UBP1, CDK16, TJP1, BORCS7, IL1RAP, BLOC1S6, SEC24B, RETREG1, GPR32, STMP1, TOMM40L, CHID1, KCNA5, CES1, GALM, CFAP43, RAPGEF2, AR, BPNT2, TBX20, MACF1, PI3, PHKG1, RHOG, NID1, PPP6R1, APC, CDC42EP2, ARHGAP18, TGFBR2, CRYZL2P-SEC16B, PLA2G2F, APPL1, MAPKAP1, P2RY11, SNRPG, BCL10, SUMO1, XKR8, CDKL5, BTBD9, NETO1, RAB17, BTD, EDN2, NDUFAF6, PTGS1, BBS2, STARD4, SPOCK2, PLAA, IPPK, RP1, FAF1, SEMA4D, NEDD4L, WWTR1, FKBP7, HAND2, CSAD, GPER1, PSMB9, F10, CRH, TACR1, CDH17, PIGO, GIP, CYP4A22, LRRK2, PTPN6, CYP1A1, SLIT2, CEBPB, ZNF16, TMEM175, NR2E1, ARRB2, COL1A2, ERN1, VAMP3, URI1, SLC6A9, DLG1, RAD51AP1, CCN1, ACSS1, TNFSF14, MTARC2, CLN3, FMR1, HLA-E, CSGALNACT2, LOXL2, PALB2, XKR4, P2RY1, PRDM9, UBB, VPS54, RPTOR, DUSP11, MAP2K5, PEPD, CHMP4C, NDUFA11, PTGDS, DNAI4, PTCRA, PRL, HCRTR1, DMXL2, EIF2S3, PSTK, CDK2AP2, SH3RF1, CHCHD2, GABRR1, ETFBKMT, BMP2, ITGAV, EPAS1, SELP, CCDC22, FECH, ATG5, TAFA3, ZC3H8, CHP1, S100A6, TAPBP, HIF1A, COPB2, CA9, MEIOC, AURKA, C2, DHX35, BOK, SRPRB, FBXO11, VPS18, AP2M1, HAMP, PPP2R1A, MED1, ITPR3, MALRD1, MMP11, PKN1, PDE4DIP, HARBI1, GJA5, KIF26B, ESPL1, FGF11, EIF3C, PLA2G2A, B4GALT5, ROCK1, ATG16L1, CAV2, EYA1, F2RL3, HAVCR2, ITPKA, TAS2R16, MTCL1, PKP2, CALU, SPPL2A, KCNJ2, SLN, CHRDL2, USP13, ELL3, GNG13, IFNW1, BAG4, GTF3C3, RAB34, DYNLT3, CFAP73, PRLR, STAT5B, GFAP, PPARGC1B, NCAPH2, MRAS, TDRD1, STXBP4, DAB2IP, RBM15B, ARFIP1, CD44, PLAUR, C9orf78, ADRA2C, AIRE, WDPCP, MATR3, HSPA8, STAU1, TDG, CAPRIN2, H2BC12, FHOD3, BHLHE22, IQSEC2, PM20D1, COLEC10, ATP2B1, MARS2, IDH1, EPS8L2, EGLN3, TMEM132E, SETDB2, ADORA3, COX5A, AFG1L, BTN2A2, CARS1, XCL1, MT-ND1, COMP, ARHGAP35, RPL36A, SCIMP, FAN1, SRI, BCL6B, CYREN, EPHB6, MPP7, CREBBP, ITGA8, SLC7A3, CCL18, ITGAX, BAG6, CXCR2, CYP26A1, INTS13, LRRC4, SFRP1, TYMP, NDUFV1, CD109, DUSP1, CBLB, S100A11, ATP1A1, WNK4, APP, JUP, JCAD, HOXB4, LOC102724560, RNF185, HPRT1, CAMK2G, VTI1B, TMEM65, CD63, TRIM37, MCRIP2, IL18R1, DNAJB8, CCNT1, STAMBPL1, HDAC5, LGMN, COTL1, IL23R, COL1A1, EHD3, GPLD1, CCR6, DBI, HSPA9, KRTAP10-1, UBD, RAB8A, IRX3, KCNN2, IL33, CLGN, FBXO22, LNX2, CIROP, CTSV, MYLIP, CR1, ENO3, BMP4, PPP1R15B, FLII, PTPRC, CITED2, TNFRSF1B, BACH1, KAT2B, MAP3K12, CORIN, HNRNPK, IFNB1, APOA5, PTH1R, BDKRB1, FAM162A, LMAN1L, BCKDK, DUSP7, TOMM20, DNAH17, CFAP52, FCER1G, CALM2, EGR1, MDH1, HES5, FOXN1, TYW1, NFATC3, CDH8, CTLA4, SEMA3G, ING2, ENPEP, RALGAPA2, ATP8B1, CACNA1C, PTGES, EDA, PTGDR, FZR1, CCR8, KAT5, RGMA, AKAP7, PTPRJ, LILRB1, ARHGEF7, SLC25A26, EPHB3, GOLGA5, BPIFA1, CALR, GTPBP1, TPM1, BMX, DRD2, AKR1C2, ADI1, ARHGEF25, SYK, RNF207, UTP25, PIGU, CRISP3, CXCL10, FAM107A, SPICE1, SNX3, ACTB, HOXA1, LYN, PYCARD, HTR1D, IL10RB, LBH, USH1G, ALKBH8, FXYD3, EHD1, PARP1, LIMK2, AFG3L2, RAB20, POU4F2, PPM1D, CLN5, PEX6, WDR62, ANXA6, P3H1, DENND3, INPP5K, APOE, NDP, SIK1, HADH, CFAP20, DAPK1, ARHGAP24, PRDM5, GATAD2A, RIPK1, STAU2, ITGB1BP1, DMRT3, PNP, USH1C, HCAR2, BMP10, GGT6, FAM111A, VPS4A, GPT, ARCN1, KCNE2, CLIP1, JAK3, CYP2F1, MLXIPL, CACNA1D, NR1D1, MYOCD, ARHGAP6, SHH, ZNF207, FBXO2, HSPBP1, KIF3B, PDP1, ADGRL3, RTN4, CD74, CSRP3, RBCK1, FERMT2, RAC3, MESP2, DGKD, AQP11, ARV1, PDE3A, FOXC2, SRD5A3, ATP13A4, PKD1, PLA2G4C, HJV, APOB, FGR, ROBO1, SLC6A3, PHLDB2, UBE2L3, SLC25A13, LGALS9, CC2D2A, BAIAP2, ASF1A, ATP6V0E2, HNRNPD, BMAL2, CDKN1B, PRPF6, RAB11FIP4, ATP1B1, CTCFL, CLDN11, EZH2, FABP1, CHRNE, FGF9, DUSP22, CNTN2, SLC52A2, APLN, LPO, PRDX6, DLL4, ALDH7A1, RAB9A, CALCOCO2, SHANK3, MYO1C, GEN1, PRICKLE1, ANGPTL8, EPHA7, EYA3, NLRC3, GOT1, ITPKB, PLCB1, ARHGEF2, DESI1, C1QA, KCNJ5, ITGB2, POLR2L, ATF2, WASF3, TBX6
